Paper: PMC9647190
Gene lists read by software from the paper's tables and supplementary files (Rummagene). Names were converted to human gene symbols, whatever the organism studied; row order is not kept.

Column: fcimb-12-855797.nxml--Domains_1
Genes (8): CHMP3, CHMP4A, CHMP6, STAM, USP8, VPS25, VPS36, VTA1
